Paper: PMC5987482 (part 3 of 15)
Source: Rummagene, which extracts columns of genes from supplementary tables. Genes are given as human symbols even where the study used another organism, and not in the table's order.

Column: 12864_2018_4810_MOESM1_ESM.xlsx-KEGG_pathways-Unnamed_22
Genes (186): IQCE, PNPLA4, ELP1, GSTT2, GLT8D2, DSEL, PLPP2, MDN1, ELSPBP1, ISCA2, NDUFA6, SMAD2, VIPAS39, CNIH3, DAAM1, MFN2, ACTR10, KCNK2, H2AC21, TRMT5, UQCC2, LAMA1, JAM2, GREM1, C14orf119, SPIRE1, ZNF737, NFU1, ZNF410, DHX33, PINK1, STYXL1, LRP2, CD44, CCN1, UPP1, CPPED1, PLA2G4A, HAUS4, GAPVD1, GMPR2, MAOA, ILK, STS, ALKBH1, SERPINE2, ZFP28, MBNL3, ITPR3, CCHCR1, ABAT, TIMM9, SNAI2, FUBP3, IER3, PRKN, GPR50, ZNF471, ETV4, H2BC14, ATP6V1E1, RPL18A, ZNF730, CLDN7, ADSL, NOL6, H2BC9, GLIPR1, MRPL40, WARS1, TMSB4X, FUT8, PTGFRN, PUDP, LMNB2, RAPGEF1, BEND4, LSS, APOBEC3B, RAB12, RRP1B, PLAA, SNX30, CHD3, FABP5, ZNF160, IFT54, NIT2, MFAP2, KLHL15, ATL1, LIPG, CNN2, CYP4X1, PCNT, GOLGA3, KLHL4, EIF4H, POLE2, ABCF1, NRK, TGFB2, MEST, NPM3, LRRC7, B3GALT1, PRKDC, SPARC, CNIH1, RGP1, SEC23A, ZNF83, RDH11, ADAMTS1, DAPK1, CLN8, KDELR3, GPR180, CXCR4, LUM, ZNF808, TCN2, CMBL, ETV5, ADAMTS9, EGF, CCND1, TFPI2, DMKN, ROBO2, SPTAN1, NIPSNAP1, CASP8, CRABP1, EIF3B, H1-0, IGF1R, NCOR2, TIMP3, ZNF28, TBL1X, GABRE, PRORP, CHODL, MAGED2, HNMT, FRRS1L, RPS29, ZNF550, PLEK2, PSME1, SIRAL1, IKZF3, ZNF66, FERMT2, BIVM, ZNF667, APEX1, PLK2, PRAME, CDK20, ZNF229, ZNF468, NDRG2, PCK2, BZW2, NPC2, TMEFF2, MMP2, ID4, NIT1, CRABP2, GPX1, ZNF600, AFG3L2, ZNF486, SPRY4, FIBIN, LRP1B, KIAA0586, CXCL12, RPL10A, GLB1L2, MYC, GBA2, ATP5MJ

Column: 12864_2018_4810_MOESM1_ESM.xlsx-Original_MA_data_Iso1Non-risk-SYMBOL
Genes (256): HSPB1, PMEPA1, RARB, DSEL, SMAD7, CYP1B1, OLFM2, BBS2, ANGPTL2, ITGA8, NMUR2, LAT, CELSR1, FAHD1, HSPA1A, TPTE2, ASB13, MYC, TRA2A, CD82, GPR21, ZNF808, PCDHB2, GLIS3, PDLIM7, MMP2, HLA-DPA1, SERPINB9, AHNAK, LRRC7, AFF2, TMEM242, CMBL, LAMB3, PRB1, RRN3, GABARAPL2, UPP1, ZNF493, NUDT12, GPR50, MYEF2, ZNF253, PRKG1, PLEK2, CCN2, RAB27B, LRRN1, CCN1, BMPER, LDAH, THBS1, ATP1A3, APOBEC3B, EDNRA, PCDH20, MYCN, CXCR4, SIPA1L2, AGA, GCSH, SOX11, ACTN1, BHLHE40, LOXL2, CPPED1, ZNF827, IFIH1, GPNMB, ABAT, DGKA, LIPH, SNAI2, PIR, GK, FABP5, PSTPIP2, CYB5B, TIMP3, GAD1, MYH9, BMF, AJUBA, TAGLN, ID4, ID2, C1QTNF1, CNN2, NRG3, ENC1, HDIP1, ADAMTS1, PGM2L1, DACT1, SULT1A2, MAP1LC3B2, ITFG1, HERPUD1, CSDC2, PCSK1, BNIP3, NDUFAB1, NIP7, LRATD1, GCA, NAE1, ZCCHC12, RNF114, ERI2, TNC, MGST1, SLC16A9, ADAMTS16, PMAIP1, ITGB3, TMEM170A, IRS1, APCDD1, NME4, ROBO2, PBDC1, TBC1D3G, HSPB8, FIBIN, RASGRF2, MYOF, ADCY2, GABRE, TXNL4B, TAS2R4, ZNF43, TMT1A, EGF, CNTN4, RASL11A, KRT17, NOB1, CPT1C, SNX10, ZNF492, GPM6A, FBN1, FLNA, ANKRD1, ZNF681, LRP2, HSBP1, ZNF486, ACTBL2, B3GALT1, MAMLD1, MME, ZNF83, RFX6, CCND1, COL12A1, CHRNB4, GPC3, NRK, AKTIP, LRP1B, ZNF160, LRRC37A2, EPHA2, ZFP82, RNF180, SULT1A1, SYNE2, TNFRSF10D, DPH6, QPRT, CFAP20, NEFM, ZNF667, MYO10, GK3, ANKRD36B, H2BC21, LYRM1, PGCKA1, IFI16, CEP20, SPTLC2, ZNF717, SQOR, AR, PHF19, CNEP1R1, DNAJC15, TGFB2, HOXD10, NME5, ZNF737, ZNF597, ELSPBP1, ZNF468, ESRP2, ACTA2, DCTPP1, SELENOP, DPP7, NTS, IL17RA, ZNF91, CPS1, PKIA, IQCK, GABRQ, ACADL, ZNF730, GLIPR1, PLCG2, ZNF536, CCHCR1, ACD, NQO1, TMEM231, PTN, GSTT2, ZNF682, FN1, TMEM144, PRR5L, ZNF320, TFPI2, MFAP2, CLTRN, EMP2, ZNF66, MAOA, ARL2BP, NDST4, PRKCB, PWWP3B, KLHL4, IER3, ZNF429, ZNF726, OGFOD1, LPCAT2, SCUBE2, NKAIN2, CD44, MN1, GUCY1B1, HMOX2, HPGD, H2BC12, DNAJA2, MPG, OR1F1, LIPG, NELL2, PRKCH, GREM1, KLHL14

Column: 12864_2018_4810_MOESM1_ESM.xlsx-Original_MA_data_Iso1Risk-SYMBOL
Genes (134): EIF4H, MYC, SLC25A25, MBNL3, ZNF486, ZFP28, GLIPR1, PNPLA4, C14orf119, HLA-DQA1, RPS28, CNIH1, MMP2, TIMP3, ETV4, RPL10A, LUM, CRABP1, MAGED2, GPX8, NEFM, RPS26, ZNF471, CXCL12, RPL21, ZNF160, ZNF600, MFAP2, NRK, HNMT, ADAMTS1, IRAK3, ZNF83, POLE2, DNAJC8, RBMS1, SULT1A2, KIF5C, CHODL, SKIC8, IER3, TOMM22, RIMBP3, FIBIN, LRP1B, CGRRF1, NOP10, GLT8D2, H2AC15, OR12D3, HSPA1A, ZNF410, PRKN, UBE2NL, SULT1C4, GSTT2, TMEM256, ZNF66, SPRY4, H2BC9, ELSPBP1, ACTR10, KCNK2, VIPAS39, FRRS1L, PCNT, IFT43, PRAME, CAPZA2, PTGS2, H2BC14, CCHCR1, CD24, BRK1, PLK2, MEST, HSPB1, SMAD2, ZNF667, RNASEK, H1-0, LIPG, FABP5, STS, GABRE, GPR50, ETV5, EGF, ZBED8, JAM2, APOBEC3B, THBS1, B3GALT1, CCN1, H2BC13, ZNF28, ZNF91, ZNF468, H3C1, PLA2G4A, FAM229B, HSPB8, GNG11, KLHL4, APOC1, COX7B, ALKBH1, ARPC3, TMSB4X, ZNF730, RDH11, SINHCAF, IL17RA, ZBTB34, ZNF737, ZNF808, TIMM9, CNIH3, TFPI2, CHCHD10, MRPL40, SNAI2, LRRC7, ROBO2, ZNF618, TCN2, CRABP2, DSEL, PUDP, ZNF229, IGF1R, ZNF816, MAOA, RPS27

Column: 12864_2018_4810_MOESM5_ESM.xlsx-comb_Iso1_up-Table_S5_Isoform_specific_gene_enrichment_analyses_based_on_re-extracted_DEGs_of_the_CCHCR1_cell_lines_Combined_Iso1_UP; 12864_2018_4810_MOESM5_ESM.xlsx-Iso1_Up_Down-Unnamed_3
Caption: a two class unpaired comparison using a higher permutation (n = 1000). (Additional file **5**)  Table S5. Isoform specific gene enrichment analyses based on re-extracted DEGs of the CCHCR1-HEK293 cell lines. The DEGs were obtained from the pooled data of Iso1Non-risk and Iso1Risk, and Iso3Non-risk and Iso3Risk compared to the controls (wildtype and vector). The DEGs (comb_Iso1 and comb_Iso3) were analysed using the KEGG pathway analysis of WebGestaltR. (XLSX 3054 kb)
Genes (2154): MTCH2, ACOXL, SYT14, SAA2-SAA4, CNTNAP3B, ADORA2A, ZNRF3, DDX60L, THSD1, DDI2, SLC12A4, HLA-DMA, FABP6, RAB2B, CDCA5, ISY1, MAP1A, SYT11, ISLR2, AZIN1, SLC48A1, MGLL, ZNF444, NUGGC, SLC9A9, PDSS2, SLC24A4, SIDT1, L1TD1, PPP2R1A, MRFAP1L1, CYTH1, EMILIN2, NSUN3, SYNPO, GREM2, PROX1, A2ML1, GXYLT2, GEMIN2, RGS12, SSR3, ATP1B2, PLCH1, ATP6V0D1, FITM2, FRMPD1, NEURL1B, TEF, HSPA8, GLT8D2, IAPP, ACP3, CNIH1, ST3GAL4, ARHGAP27, APLF, EIF3D, ESD, FGL2, CCN1, DCAF8L1, TMEM92, HLA-A, TXK, CDH13, ZNF341, BUD31, KCNH6, SF3A1, ANKDD1A, TRMT61A, NOC4L, S100A16, VPS41, ZBBX, MAN2B2, SBNO2, PROM2, CHM, BCAT2, MRPS9, THBS1, JPT1, NSD3, RIN2, RGS4, DNAJC30, ARSJ, ELOF1, HTR2A, GMFB, TGFB1, TMEM40, NECTIN4, SLC25A6, ZRSR2, STC2, ARPIN-AP3S2, ATXN3, BAHD1, CDCA3, POTEE, RASIP1, ZBTB40, TNFRSF11B, IQGAP3, CCDC125, KRABD4, PCGF2, NRG4, KCTD6, LIPH, ZEB1, SOBP, EDNRA, FXYD3, S100A4, DNAAF3, SKIC2, ATL3, SLC26A4, TSSC4, CDKN2C, INPP5B, RTKN, TNFSF9, PANX2, RBM19, SLC2A4, RSPH1, TRPM1, NFKB1, ZFHX2, SLC14A1, GALNT2, UFD1, HLA-DQA1, FAM177A1, PSG4, ZNF777, KPRP, DNMBP, ADCY5, TMEM121B, SYNPO2L, GNMT, S100A6, GIP, ODAD4, ARTN, KNSTRN, PLP2, ZNF44, EMC9, ELK3, VIM, ATP6V1D, NCKIPSD, FAM149B1, CD68, SPTLC3, ST8SIA4, MICOS10-NBL1, FBXO3, ZNF630, ATP6V0A2, ZNG1F, CCN2, RBM3, ZNF669, TRIM72, COL24A1, ADAMTS16, MYG1, NDRG4, FRG2B, ZBTB46, MED6, GMPR2, DNALI1, C14orf39, ZNF550, PLAAT3, BNIPL, GP1BB, S100A10, ARL14, RAC2, STXBP4, HDAC1, IL4R, INO80, TMPRSS11B, UBE2QL1, RHEBL1, ZNF613, SCN2B, ALG5, MCAT, USP9Y, ULBP3, VAMP1, BABAM2, TAC1, OSBP2, NDRG2, DPYD, SPINK5, BCL9L, WDR91, TLCD4, IGBP1, ANGPTL2, CASP10, DRC1, DCPH1, TRAIP, TRIM6-TRIM34, HTRA4, RNF166, VASH1, LRP5, GALNT16, ALDH3B1, MED25, MACROD2, ZMPSTE24, MBNL3, ACOT2, SAMD15, LDB2, CLK4, SLC15A2, CHRM3, NRM, ANO7, SYNJ2BP-COX16, LYPD3, STX5, GPR173, ACTR3C, GPSM3, OLFM1, TTLL5, LRP2BP, ZNF625, HEATR5B, PFN4, ZFP69, LILRB3, BARX2, NCEH1, ZNF420, ILDR1, CUTA, CPNE9, IYD, ZC3H7B, CDCA8, SCG3, NAV1, SLC12A3, KRTAP21-2, PALM2AKAP2, MIXL1, TGDS, TLR6, GIGYF1, KLHL14, INCA1, ABHD17A, NCKAP5L, ERN2, TAGLN, CORO7-PAM16, TUBG1, MFNG, DOCK8, ORC5, MKNK1, UFC1, MALL, TIMP1, GPR82, C20orf203, WNT3, SYDE2, PML, PBDC1, PCSK2, RAET1G, IL12RB2, ZSCAN20, ASL, HCN1, PSMB5, PDE10A, SLC1A2, ABHD11, RCN3, RHBDL2, CHGB, KLHL28, METTL25, MIIP, DDIT3, PLCXD2, CD99, FAM117A, KRTCAP2, KLHL4, RASGEF1C, PHF19, MAGEB10, SPAG1, SLC14A2, AHDC1, IL33, KBTBD3, CXCR4, TESK1, VEPH1, INPP1, PYROXD2, NKAIN1, ACTC1, S100A3, TVP23A, PLPP5, MYO1E, LARGE2, H2BC14, ATP2A1, NEK8, TMC1, FOXD2, BEND5, EAF2, ATP6V1E2, FAM156A, PIP5KL1, TLR7, ASPRV1, CNTN1, H3C7, HSPB1, VSNL1, GPR132, RTN4IP1, NLRC3, IGFBPL1, TMSB4Y, TBX1, TNFRSF25, PLEK2, C12orf60, INTU, CCDC24, RASGRF2, ALS2CL, DNAH6, SP9, SPRYD7, PCOLCE, KLHL20, TTLL13, ZNF671, CCDC71L, PLOD3, MYO3B, CENPL, ARL6, PTHLH, BEX5, CHAC1, CDC123, ZNHIT1, PACRGL, FST, SLC45A3, SLC6A20, HACL1, TXNDC9, LHX6, CCL2, PRDM14, FIG4, ZNF416, TUBGCP2, ARMCX6, SCAMP2, ADH4, FAM184B, SIGIRR, NBPF11, IL32, ZNF551, PEX16, ZNF687, SCNM1, LRRC49, IKZF5, CKMT1A, E2F8, FAAP24, ZNF385A, GPR143, SEC14L5, FBXO16, POLH, EGF, PADI3, C7orf25, TMEM87A, IPO4, WDR83, EPB41L4A, KRT16, MAP2K5, RAB42, TLR5, LHFPL5, MYH14, ZNF317, HLA-DRB1, RFXANK, PLEKHO1, RGMA, TRIM55, TMEM88, GAREM2, KIN, ZNF222, HERC4, MYL9, KLC3, AHNAK2, NUDT9, HEY2, GATM, SAMD3, ST8SIA2, IRAK2, ARL4D, FAM151B, GGT1, CMPK1, SOX5, HDAC4, TNR, POC1B-GALNT4, SYPL1, DPF2, DENND2A, SLFN12L, S100A9, SLC25A22, EXOC6, FILIP1L, GRM6, PROCA1, SLC50A1, DSTN, HSPB8, IL17RC, GLI4, S100A8, AKT1S1, ADARB1, KRT13, EIF2A, NCBP2, TBX3, NDOR1, PRMT9, TINAGL1, NSUN7, COPS8, SLC16A6, TXNDC5, SEC13, SEC14L4, CDKL5, INTS9, ZBTB48, TMEM242, ABHD16B, COMMD9, KPNA2, CDC34, CCDC62, CXXC5, TFPI2, CHMP4A, AFF2, LIN52, TMCO4, REEP6, CDR2L, HDGFL2, SH3PXD2B, SELENOK, ZFYVE26, LOXL1, MTM1, TRPA1, NEK10, SCGB1D2, HLA-DQB2, PCDH18, PEX13, SFRP5, PCP4, ABCA13, ATF6B, KLHL11, CHP2, CELF4, SPAG8, PCSK7, TEC, PTCH2, NOL11, SLC25A51, DUS2, NFKBIZ, GFER, TMED7-TICAM2, SMARCB1, DLX1, CRIP3, ZNF442, PHF23, TREM2, LONRF3, UTS2, EMP1, CKMT2, GPN3, LCE2B, ASB3, TBC1D25, VIPAS39, BTN3A1, ZDHHC11, NMUR1, CLEC4E, NUPR1, DLGAP4, MTHFD2L, HEATR6, DTD2, VSTM2B, C1orf74, NEDD8-MDP1, WRAP53, CA8, NPAS2, KIAA0319, B3GNT7, DGKQ, ZNF784, MRPS7, TTC23L, TRIOBP, SLC39A9, IL1R1, RNF19B, ROPN1B, TNC, SEC14L2, SV2B, PLPP4, FAT4, TUBD1, MYH9, PTGES, NECAB1, DRC2, NPAS3, PSMD5, C1QL4, SLC52A1, OSGEPL1, SLC29A3, ZNF34, NAP1L2, TM6SF1, FKBP1B, RHOA, MTCP1, CROCC, ETV4, CDH11, TLL1, DSG1, PTCHD4, FAM131B, CXCL16, GMPR, COL19A1, LRRIQ3, SAMD7, ITGB5, ZBTB12, CRTAC1, PVALB, TICAM2, NEK3, PEX2, PGBD3, FZR1, SPMIP4, LRRC46, LHX9, ATRIP, TIPE3, CHORDC1, LRR1, PSMC6, SYT17, UPK1B, PIGT, KCNB2, MGAT3, SLC22A15, PTGR2, CUX2, C3orf38, SOX7, RPA2, SPNS1, PLEKHA6, HNMT, PCDH10, TAF13, TAFA5, LURAP1, COMMD4, SLC66A3, PELI3, TTL, MED15, RND3, ATP4A, MRTO4, NMUR2, MYO3A, SIRT4, APOBEC3F, POFUT3, KCNQ2, BORCS8-MEF2B, ZNF557, SERHL2, KRT8, MUC20, PAFAH1B3, HVCN1, IL20RA, ZNF708, ABHD18, APOBEC3H, GCNA, ZFYVE19, SENP8, DEF6, ADGRA2, COG8, LRFN3, REEP5, TCHH, TP53AIP1, KDM4D, PREB, DYNLT3, CRABP1, TNS2, HTR3B, TMSB4X, SLC25A35, IER3, TTPA, MRGPRX3, SH3PXD2A, UBA6, ASMTL, CTAGE1, KCNQ4, MAMDC4, FOS, PCDHGB5, PLA2G10, GIMAP1, CIMIP5, ATF1, MMP13, RAB13, HNRNPH2, CSNK2B, DHX8, NRDE2, PANX1, MAP7D2, PIANP, RAB29, IMPDH2, RIMS4, CCDC148, RPUSD4, SCMH1, RFX1, CINP, PLA2G4C, SLC31A2, MAP3K14, ATE1, NCKAP5, NAGS, ADGRF1, NEFM, ZNF18, LRRK1, TIAM2, MOCS1, EAPP, GADD45B, C11orf52, CACNA2D1, FABP3, RASA3, PRAME, EIF4E2, CLGN, LGALS7B, MNAT1, FLNB, BICDL1, UFSP1, SSTR2, SCYL1, ADAMTS15, BBOF1, PRMT5, ZC3HAV1L, PDE7B, G3BP2, CLCC1, BRME1, SP2, SPEF2, GSTT2B, PUSL1, MKRN2, C16orf89, RPLP2, PPID, SOWAHD, CD274, KIF23, CLU, TMX1, KANK4, UTP11, MLXIPL, CDC42EP2, FBXL12, KLHL29, MST1, FOXL2NB, PBX4, SCPEP1, DLG4, NPHP3, SIK1, ST8SIA1, DNAJC14, EPN3, TBC1D3, MAMLD1, FASTKD3, PCDH8, ENPP3, TUBB4B, CYP2W1, KRT6C, HLA-DRB5, GPR50, SMYD4, PXMP4, ZG16, LRRC23, ZNF560, SH2D2A, UBXN8, DFFA, DARS2, SLPI, TMEM186, FAM124A, UFSP2, MAP3K6, AGMO, IGFL1, CLDN11, PTGIS, TEX19, PPM1J, AKR1C3, LRP1, CCDC106, ZBTB17, TEX14, PRDX6, FIBIN, NME1-NME2, HTT, EYA4, MVK, AMOTL2, PRR23C, ELP4, KCNJ5, ADARB2, RHPN1, GPR39, BAIAP2, VAV1, ARHGEF11, KIF21B, NME7, CABP7, OXCT1, PPP2R5B, KLF10, LRCH4, GNG11, MRPL1, MVP, LGALS4, CCM2, MXD3, ARHGEF19, RAPGEFL1, CAMKK1, CCDC71, EIF2S1, CTXN1, GPATCH3, ZC3H8, LIPE, PLXNC1, CCDC17, APEX2, TMEM156, GMIP, ZFP69B, CDIN1, PLPP1, DGAT2, TIGD6, SH2D3A, PLA2G2D, SLC13A4, DCAF13, SNTB1, TMEM106A, WNK4, PXN, LRRC2, RDH11, MYO18A, KBTBD11, KIAA0040, SH2D5, RELB, AFAP1L2, APOL2, POLR2J3, DKK2, PF4, WDR46, LGALS7, ZNF623, OSGIN2, TRPC4, OMA1, SEMA6C, TNIP3, OSGEP, SPHK2, ZNF169, NUCB1, CRYBB2, SLC28A2, ZNF69, TMEM144, PTPRE, FBXO43, HEG1, MESD, LIN37, SHE, GLB1L, MMP14, TMEM266, SH3BP1, RAD51B, PHLDA2, SGK3, TMEM59L, LDB3, FHIP2B, ABCA9, FSD1L, GHR, BAG2, MPV17, ZP3, SELENOM, PNPLA7, SLC35D3, MMP24, ATG4D, MOSPD3, SPC24, HOXB13, CRY2, USE1, G0S2, AP5Z1, ACTA1, DMKN, PRPF18, LIPT1, DAB2IP, GPX8, CYB561D1, CFL2, PTAFR, STK10, PODNL1, MLLT6, FOLR1, SPRR2E, GINS4, ZNF668, GPD1, MFN1, SECTM1, AMBRA1, RFPL4A, ABR, TRMT61B, KIAA0825, GNG5, SPDYE1, ASIC3, TRIM6, PPP1R2B, A4GALT, TOP3A, HPDL, MAPKAPK3, ZBED1, TTC9C, RNF41, TBC1D3C, NIPSNAP3B, NKD1, DUSP14, COQ10B, RNASEK, ARMCX1, SPATA24, DDTL, LOXL4, LEPROTL1, PLLP, ARRDC2, LAT, EREG, CITED1, CSRP1, GEMIN7, ATP5MF, SNN, LMOD1, RCC1, AKR1B10, RRP8, PF4V1, ZSWIM3, SMOX, DDX41, PDX1, TAGLN2, GPR176, SGF29, ADGRG1, IFRD2, ITGAL, CC2D2B, GBP2, U2AF1L4, CDSN, PHETA1, PAPLN, SUSD6, TM2D1, RNASE7, GTF2B, WSB1, NOX4, STAR, HAVCR2, S1PR5, ITPKB, CLCA2, RHBDF1, DUSP18, CARD16, ARID5A, ZNF133, TMEM191C, ACTN1, S100A7A, GPRIN3, ZNF670, NEXN, TNFAIP1, ABTB2, EMP3, BZW2, GPHA2, HCN3, CNOT3, PAPPA, ASRGL1, TDRD6, SLC30A6, ASPNAT, RETSAT, METTL2B, FRS3, HOMER3, LDHC, KRT17, IFITM2, TOP6BL, CERS1, TRIM39-RPP21, PRAG1, KRT6A, TACSTD2, FOXJ2, TCEAL3, NPAP1, BTNL8, FOSL1, HIPK3, BCAS2, TPM1, TMCC2, SHISA2, TKFC, GPRASP2, VPS33A, EDN1, ADM, PPL, NUDT18, SPATA12, SLC7A3, DKK1, OPTN, PISD, STIMATE-MUSTN1, ATP6V1H, IGFBP3, NAA30, SMAGP, AKR1B1, ITGB4, EML6, SERPINA10, C1QTNF2, LIN28A, CCDC134, AAAS, AVL9, SFN, WHR1, PDGFRL, FKBPL, CITED4, NSMAF, NGDN, SERTAD3, PSME2, LSM11, GTSE1, MAGIX, LOXL2, BEGAIN, SP6, DRC3, NOPCHAP1, PAAF1, LDLR, SYTL2, PET117, RPS28, ZNF347, RORB, DOHH, IKZF2, TMEM229B, ST6GAL2, THPO, RAET1E, DOCK6, ZNF559, SRM, TNFRSF12A, EIF3L, SERP2, TM4SF1, PNPT1, FILIP1, ZNF483, OR11A1, CDH24, ATP23, RNF43, SNX15, RUNX2, ESYT3, MICAL2, PLA2G4A, ZNF627, EED, TRIM29, ETV5, VWDE, EHD2, SGK1, THEM5, CHST5, DENND3, MS4A7, ST13, KLLN, ITGA9, PPP2R1B, CELSR1, RHOJ, KRT18, MCOLN1, GLIS3, LRRC37A2, QRICH2, TNFAIP2, DAPK3, GTF2F1, ZMAT4, DGKA, TIGD7, LRGUK, GLIPR1, LIPG, MN1, EDIL3, C1orf116, F2RL2, DAAM1, LTK, NAGPA, CDC42EP4, ADAP1, DNAJB4, DNAJB12, C4orf36, GLIS1, RAB9A, FCGBP, BUB3, PIERCE1, ARFGAP2, STARD13, NRIP3, LSM2, INTS4, LTB4R, NOP9, RRBP1, IFI44, PUS7, CHURC1-FNTB, TMEM150A, NPC2, APH1B, ACTBL2, SRP54, LMO1, MICALL2, WDR53, ARL14EP, HSD3B7, ZSWIM4, PROK2, SPRR2B, RGS3, KMT5C, TAX1BP3, ALG8, ARPC3, ABCC2, KHDC1L, MYPOP, LILRB1, PTK6, PCK1, POU5F1, PDHB, KATNBL1, CARD10, HIGD2B, CLCN4, FGB, SMN1, ZNF426, CCNB1, TECR, KRT15, TMED8, LRTOMT, SPRY4, SAP25, GBA1, SULT4A1, AMPH, PPP2R3C, CCDC85B, ANXA5, CASP6, SERPINH1, TEKT3, ELP3, MYDGF, CASS4, ZNF335, NTRK3, SLC39A4, KANSL1L, FMO4, TSNAXIP1, SPRR2F, TUBA4A, TMEM167A, RNF24, BTBD8, DNAAF10, CEACAM19, DUSP8, C11orf68, LYPLAL1, PIWIL2, EGR1, EGFLAM, FAM227B, RPS10, C9orf85, SECISBP2L, ZFR2, MRPL23, CDC14C, DPP7, MYOF, NWD1, CTNNBL1, SMG9, MRC2, S100A14, ACVR1, KIF4B, GRID1, ADCK1, ZNF460, C1QTNF1, DUSP10, NCKAP1L, TMEM17, CUL9, ADAM8, MINK1, USPL1, PLPPR2, OVGP1, GZF1, ATG14, NAT1, RTRAF, SELENOT, NKX3-1, TRIM62, ZNF783, RACK1, RARA, SLC2A12, PTPN23, TRIM13, PACRG, PI3, SCEL, M1AP, COL4A3, CRYZ, CNN2, CCDC198, UBALD1, CLK1, PDIA3, ZBTB8B, FAM171A2, COPG1, CLNS1A, ENPEP, TOX4, CD163L1, TP53BP1, ZNF143, DAD1, CAPNS2, LMF1, CNOT10, EIF3H, SIK3, BBS9, KCNN3, RGPD6, BRIX1, CD300LG, GAS2L3, LAMTOR1, P3H3, TSPAN2, PTN, CRABP2, HMGN5, ESR2, EIF1, TIGD2, NLGN3, SPDYE6, RAD1, BCL9, NUDT15, CSTA, PDGFB, GNAO1, NKIRAS1, LDLRAD3, RAP1GAP, ADORA1, CSNK1A1L, SULT1A2, HFE, KRT1, CLEC4C, FAM25A, CYP1A1, PAK5, IMP4, TYW5, CRISPLD1, GAP43, KRT222, PER1, DSG3, DDOST, RHBDF2, PLD2, PDHA1, ADCY2, KATNA1, ZNF79, ANXA2, PCK2, F2RL3, CASTOR1, FES, METTL1, LDHAL6A, ZNF319, BMI1, PRRX2, C22orf23, PPIC, NELL2, OSBPL5, EML2, VSIG1, LOXL3, SLC25A34, CALD1, SLC36A1, RCL1, ADAM33, TCIM, TENT5C, INCENP, XKR9, PPP2R2B, SNURF, PTPN20, LZTS1, DDIAS, UTP15, IL31RA, EHF, CCDC159, SNCG, STX12, CACHD1, C11orf96, CLIP2, SCYL3, TMED10, DCUN1D1, KRTAP19-1, TCFL5, DCP1B, PTPRB, RPS6KA4, RHOBTB2, METTL27, CENPM, DUSP7, GNRH1, IDH3G, TMPPE, OLFML2A, BRAF, JMJD6, HMGB3, RIOK2, GPHRB, NBPF14, TRERF1, SIGLEC16, MMAA, RHOG, CDH6, BRMS1, CTF1, CTDSP2, SAXO5, SLC10A3, ANKK1, ILK, KLB, ANKS1B, TSGA10, KCNRG, STBD1, SMIM5, GFRA3, SPX, VN1R2, LRRC57, CHAC2, HUNK, RPP40, FXYD5, AGER, UNC79, SERPINI1, TNFSF15, FUT9, DNAAF6, TNFAIP3, ZNF282, ZNG1A, ZBTB16, ARRDC3, VMAC, ITLN1, GRAMD1B, ZNF662, COL7A1, SPRING1, GREM1, NGFR, BCAR3, RGS9, HMOX1, PES1, RAVER1, MCIDAS, ANP32E, ZNF440, CD52, MMP19, ZRANB3, PLIN5, EPHA5, EFCAB10, APOBEC3G, CHID1, UEVLD, USP49, EPHB1, LRRC45, NEU3, ERN1, MYOZ3, ICAM3, HOXB6, COL27A1, PLCL1, SYPL2, FAH, MRPL40, INKA2, PAQR6, GPATCH2L, FAM86B2, EPHX1, DIS3L2, HYAL4, SLC35C1, ZNF408, NFKBIE, CDO1, B3GNT4, PSMC5, TICAM1, GDF6, MFAP2, GOLT1A, S100A11, HSPA1L, ETV3, GABPB2, FHIT, DDX24, LAD1, SCML4, IL1A, SMPD2, FAM110A, UBLCP1, ABHD14A, AGPAT2, IGSF9B, KRT80, ABCG1, ZNF778, CHRNB4, NES, WT1, PRKCD, POFUT4, ASB9, ZNF185, NUDCD1, SLC12A8, FMNL3, CFAP410, ANXA3, PLGLB1, IL5RA, ATXN7, PRKX, IL17D, THSD4, ULBP2, PPP2R5C, GFRA2, HMGN2, MRAP2, TWIST2, NDE1, NOL12, KCP, SMTN, BDNF, PPIP5K1, SF3B4, MSRA, LPCAT3, TMEM179B, ECI1, BIN1, CALCB, KIF20A, ACY1, SERPINB2, MRTFA, SH3RF2, RRM2, AVPI1, SCN3A, HDAC8, FTL, NRK, TMEM184B, TUBGCP6, SPRR2D, PTGS2, SLC38A6, ARSF, TRPC5, ANKRD1, HSD17B1, STAMBPL1, SPDYE5, PEMT, G6PC1, GSTZ1, ZNF233, KCNJ14, BCL2L12, CD36, ZNF80, NLRP11, NECAP1, FGGY, IFITM1, HCAR1, ZC3HC1, FGF20, NXF1, LAMC2, HSCB, GSDMD, NBPF9, NDUFAF3, MYH3, HLA-DMB, LMO7, RABGGTA, EPPIN, PLBD2, ZNF414, PARS2, RANBP3, NME6, PRCC, BDKRB2, GPR37L1, TMT1B, C5orf46, LRSAM1, SLC44A4, CCDC7, MTERF1, TSLP, ATP6V0D2, CSDC2, NUAK2, SELL, ZSCAN5A, XKR5, MAPK7, KLF16, FKBP2, MRPL10, SCP2, PSMC4, BACC1, RPL18, TESK2, TMEM67, ITIH4, TNFAIP8, PSTK, FBXL18, ELSPBP1, NECAB3, RAB30, CCL7, CXCL8, LHFPL6, CALML4, DDIT4L, ZNF684, ZNF865, IFITM3, KCNK3, RAD52, SCARF1, DHRS2, CASP14, OLIG2, PRR23A, MAP4, IFI27, MORN1, ARHGEF15, R3HCC1, CCDC127, PANK3, PWWP3B, SAP30BP, MAST3, C12orf43, GTF3C6, MAGEA10, ADSL, FAM120C, SERPINB7, CDKN2B, DEPDC1B, ARHGEF40, SLC27A4, RAET1L, ASAH2B, SLCO1A2, EPSTI1, CR1L, MARCHF8, LFNG, H2AC14, STAM, VRK2, S100A7, ZNF134, TMEM222, SPP1, ZBTB3, ATRNL1, CYS1, GPC2, TNFRSF10A, SOSTDC1, AK7, FERMT1, CLSTN2, MBIP, IGFL3, GNB1L, SH3BP5L, AGO3, CTSO, WDR73, BGLAP, RAE1, TCP11L2, ANKAR, CASP8, PACSIN3, UTP3, INHBE, EPS8L1, NDST1, PCBD1, KCTD16, PSG5, FNTA, KRT2, C10orf95, OTUD7A, ARV1, ABHD8, IRF3, ATAD3C, TYW1, PRPF38A, PCSK1, WDCP, PRRG2, DMRT1, CALHM5, LRRC27, AFAP1L1, SLC39A11, ITPKA, SLC75A1, MTRF1, CASP7, KLF2, GJD4, TMEM171, ERF, ZBTB37, DEFB4B, TGFBI, TRAPPC4, MED16, CRTAM, TPPP, COXFA4L3, ZBTB26, COL1A1, PLEKHA7, RBAK-RBAKDN, OLFM2, PPP1R14D, OAZ2, CALHM6, ZNF502, TECPR1, ZNF490, CTSA, PLCXD3, SERPING1, ABHD2, CCL16, ENPP6, AMER3, COL12A1, MCM5, ZNF616, SLC25A44, HECTD3, PLSCR3, SSC4D, SF3A3, MIPOL1, TANK, TBC1D22B, PXMP2, ERVV-1, DCTN1, MC1R, ZNF81, C1orf53, ZNF14, THEM6, CYB5R1, PDIA2, PALMD, TRAF1, CSNK1G2, LGALS1, SLC7A14, PLAUR, RIT1, ACTG2, MMP2, ANKLE1, BSN, UQCR10, SVOP, RSAD2, DBNDD2, CFAP206, SIAE, SIX5, BOLA1, ARHGAP39, DLX5, SPRR2G, NFATC4, MARK2, ZNF543, SLC4A11, WDPCP, FANCL, COQ2, BBS12, SAMM50, IRF9, SLC24A2, PAMR1, OGFR, ZNF879, AMIGO2, IL2RA, DHRS7, PRKAG2, PARD6A, BOD1L2, ZNF250, EIF3I, EDEM2, SBDS, P2RY6, C6orf132, CCNH, ZC3H3, RPL28, TBXAS1, TRAPPC6B, NMI, CYP2J2, TTBK2, ATPSCKMT, DTX4, TUT1, FUT3, KLK1, TBC1D14, ZFP36, ALKBH7, DIRAS2, NUTM2A, KIAA2013, PRUNE1, BDH1, SLC25A45, CAB39L, ZNF774, SPRR1B, GPAA1, LUM, ORC2, PNPLA3, STXBP3, FRMD3, KRT31, MAB21L1, WSCD1, CACNA2D2, AP4B1, GPHRA, RTL10, MT2A, SCN11A, XPNPEP3, INHBB, DGKB, RASSF6, UTP14A, CRISPLD2, PIP5K1A, MPC1, ZNF827, UBE2W, SLC39A3, SPSB4, RPRM, EXT1, ZNF251, GP6, CORO2A, NHERF2, FASTKD5, BEX1, DHRS1, GJB7, STEEP1, LRRC37A3, LIME1, NDUFS8, CLMN, PTGER3, MRPL34, DHRS9, SPINK7, CNFN, CARD8, SLC39A1, CDC42BPB, ZCCHC4, THAP2, ATP6V1C1, APOBEC3B, NSUN6, ARG2, P2RX7, BAIAP3, ISG20, SPAG17, PLA2G15, SPTSSA, PRPF31, IL18BP, PRICKLE2, LRAT, GCC1, AP4S1, NRTN, UTS2B, TSHZ2, BCLAF3, BRSK1, EPPK1, ZNF454, SNX33, RAB6C, GAMT, TIGD3, PPP1R37, LARS2, KIF26A, EMC7, CMKLR2, MBD6, PSMF1, ANXA1, C20orf204, GNPDA2, MREG, METTL17, DAGLA, H3C1, ARAP3, PROCR, DDX49, ANGPT2, MAPKAPK5, AXDND1, TGFBRAP1, SOX13, YLPM1, VAX1, OXA1L, ROPN1L, IQCH, SMPD1, PLCB3, CLPB, P2RY11, ELF1, MDH1B, WDR27, TCN2, OXNAD1, LAPTM4A, CKMT1B, CCL27, PSMB6, STARD3, JKAMP, AFMID, SBSPON, TROAP, KLK10, ACTG1, GSAP, SNU13, PCDH11Y, KCNJ10, APOD, RFNG, ACAD10, HOXD9, TMEM108, TLR10, DYNC2I1, RILPL2, DNAJB13, ELMOD2, CSTPP1, WNT6, ZNF695, PPIL2, CCT5, CFAP46, UTP6, HAAO, TBCE, MFSD2A, CNNM4, GALK2, CDK2AP2, ARF4, LHX1, RANBP10, DCTD, TUBGCP4, ZNF124, LRFN4, CHODL, NUP35, ABCB9, DNAH17, CABP4, LEMD2, MRPL2, MED19, PPAN, BCAS1, ALX4, NUMBL, VPS8, ERP29, STAM2, RUNX1, C2orf15, DHRS4L2, SHROOM4, DYNLL2, PRTFDC1, KCNMA1, PENK, TPM2, MLST8, RBM7, C7orf57, HSD17B11, ZCCHC12, MAP1S, CD82, KRT75, MSTO1, TPMT, ZC3H12B, AKR1D1, GREP1, SLC35D4, SERPINB13, NMNAT2, UCP2, USP6NL, HDAC10, SOCS3, GPR19, SMYD3, PLS3, CFAP95, ZNF484, F3, REPS2, MED26, CCHCR1, ERAP1, BLOC1S2, PPP1R1A, SLC25A29, MDH2, FAM168A, TMEM154, AGAP9, SULT2B1, NLRX1, PTPRR, FPGT-TNNI3K, MYH11, DPF1, PSME1, ECHS1, CYP4F12, MTHFS, PLRG1, GLB1L3, IGSF1, SLC22A17, AIPL1, RCHY1, BET1L, HSFX2, SH3BGRL3, POLR2L, LTO1, SHISA8, QRICH1, VDR, INAVA, CD44

Column: 12864_2018_4810_MOESM5_ESM.xlsx-comb_Iso1_up-Unnamed_1
Genes (754): TRIAP1, CCDC127, SLC25A51, FIG4, KNSTRN, MKNK1, CRTAM, RRBP1, TMEM17, SBDS, CEPT1, CSTB, KIF23, SAMD3, OPTN, YLPM1, NXF1, PSMC5, FKBPL, NEK2, STX12, DCAF13, RPP40, BUB3, C3orf38, SUCLG2, RANBP3, RAB11A, MPV17, RRP15, IPO4, SLC25A17, PIGT, ISY1, FLNB, POLR2J3, BTD, SCN2B, TNFAIP8, H3C1, DNAAF10, SCP2, DAD1, HADHA, JMJD6, LHFPL6, PHLDA2, AZIN1, CALD1, SRP54, ACTG1, PRUNE1, PRPF31, MYH9, LAPTM4A, ZNF695, LSM2, TTC9C, RMDN1, TCP1, MAP4, PPIC, HYKK, GNG5, ZNF169, PLPP5, RHOA, ST13, EIF2D, KMT5C, MFN1, ATP6V1C1, CNTNAP3B, ARHGEF40, RBM7, ZFP36, FAM149B1, ZNF625, LIAS, FGF20, ZCCHC12, ARV1, SERHL2, PDIA3, NIP7, PRPF38A, WDR53, RAVER1, TAC1, NUCB1, ADCK1, TCHH, PPID, C9orf85, ATAD3C, NUP35, CD36, UFC1, RRM2, BRI3BP, RTRAF, TRNT1, EXOSC9, RPL18, SPC24, ABHD17A, DDIT3, YIPF5, PSMC1, SEC13, NLRX1, PUSL1, PPP2R3C, ELOF1, ECHS1, TAF11, TXNDC9, RIOK2, MPC1, HEXA, BORCS8-MEF2B, ZNF250, ZC3H8, MDH2, SLC38A6, TMX1, DTD2, HLA-DRB5, RACK1, LMO7, RND3, MED6, METTL6, P2RX7, LFNG, KRT8, GLIPR1, FABP6, NELL2, BZW2, BAG2, DNAJC30, SPAG1, PSMB5, SLC13A4, SMTN, DMRT1, TECR, DARS2, OXA1L, ZNG1A, PSMF1, ESD, SYPL1, PCBD1, ZEB1, PPP2R1A, ZNF551, CYB561D1, GPX8, TUBGCP2, RPUSD4, SCPEP1, THSD4, ULBP3, CNIH1, SELENOT, ASRGL1, NR2C2AP, PANK3, HSCB, TSLIG2, GTF2F1, TLCD4, TMEM179B, SNU13, RGS3, SP2, EMC7, EIF2S1, PSMA6, ANP32E, TAGLN2, HTT, RDH11, MYDGF, STXBP3, VRK2, FKBP2, SLC30A6, ATP5MF, DUSP14, PCID2, CCN1, ERP29, PSG5, EIF3H, ADORA1, ZNF282, RPP14, VPS33A, PSMB6, ZNF317, GPATCH4, AFMID, IQGAP3, LRRC27, PBDC1, NRM, ZRANB3, IYD, CABP4, EIF1B, ADSL, MREG, IRF3, TAF13, S100A10, CLMN, TRAPPC4, SKIC2, KIN, COPS5, ZNF69, IGFBP3, LIPT1, ZNHIT1, USE1, METTL1, AP4S1, DGKA, TMEM69, DDX47, CLGN, ATP6V0D1, WDR73, SLC25A6, ADH5, RCC1, HMOX1, ZBTB17, ANXA2, BLOC1S2, S100A11, TRMT61B, PNPT1, RPLP2, IGBP1, LAMTOR1, DNAJB6, PARS2, ZNF630, RAD1, SOX7, STEEP1, LIN52, PSMC6, CDCA5, RAE1, SNCG, NEFM, C11orf68, COA8, TUBB4B, ZSCAN21, PIP5K1A, GPATCH2L, CCDC134, MT2A, TROAP, MAT1A, CAMKK1, CUTA, CENPL, CCT5, TUBA4A, SLC35B1, LRGUK, KATNBL1, NRDE2, RNF43, GTF2B, GTSE1, UFSP2, OXCT1, TIPE3, OAZ2, HEATR6, TRAIP, IMP4, PLEKHO1, RTL10, KRT222, OMA1, DYNLT3, SNN, MRPL44, MTM1, CRABP1, DBNDD2, DDX24, RLIG1, RPS28, SCAMP2, LDHC, IMPDH2, NCBP2, CSDE1, NAP1L2, POP1, STXBP4, NOL12, CD99, MED27, MOCS2, ZNF18, PAFAH1B3, SPCS2, AGAP9, TMEM156, WDR46, DENND2A, ACTN1, KLHL28, DUS2, CFL2, ELP4, DFFA, TAGLN, CDCA8, ABHD2, UBE2W, BEX5, UCHL3, EAF2, ZNG1F, KLHL4, TIMP1, BUD23, PPP1R37, MNAT1, SPRR2E, ZNF44, PLRG1, CKAP2L, CNN2, PCDH10, GADD45B, XPNPEP3, IKZF5, SUGT1, S100A4, CRYZ, NOL11, G3BP2, ACOT2, LTO1, ARTN, CLU, CCNB1, UQCR10, LEPROTL1, NECTIN4, CLK4, NSUN3, EIF3M, TMEM186, CDR2L, CNFN, NEK8, CDKN2C, DLD, COMMD4, NMUR1, DCPH1, MRPL23, SAP30BP, ZP3, PLP2, CHM, WHR1, BDKRB2, PHF19, REEP6, ITGB5, PSME1, ELSPBP1, ASB3, SMYD3, BUD31, PCSK7, ARFGAP2, TFPI2, EPHX1, FIBIN, AKT1S1, GPHRB, AK7, GTF3C6, PPL, RAB13, RFXANK, SMYD4, TUBG1, U2AF1L4, ZC3HC1, SNX33, PDHB, BCAT2, PLAAT3, SLC28A2, DERL2, EXOC6, FCGBP, RBM3, GBA1, HNMT, PRPF18, SGCB, KRT18, NUPR1, PRR23A, POLR2L, ELMOD2, KPNA2, HDAC1, ZNF326, GMFB, RPS10, DHRS2, SLC50A1, TMEM222, TMED7-TICAM2, CNPY2, TANK, LGALS1, LIN37, BRK1, UMPS, HACL1, CCNH, HSPB1, CRABP2, CDO1, FBXL12, GREP1, ETV4, BTN3A1, BAIAP2, EDEM2, NDUFS8, ZNF81, DHRS7, HSPA8, ATP6V1D, TSLP, PPP1R18, CD44, SELENOK, KRTCAP2, FASTKD5, ZNF133, WDR83OS, NUDT9, LMOD1, NGFR, GPHRA, LRRC45, MRPL40, MESD, CHCHD7, MRPS9, ZBTB12, NES, IGSF1, METTL2B, EIF3I, KCNH6, MYO1E, SIVA1, DYNC1LI1, MCM5, MRTO4, GSTZ1, PIANP, RHEBL1, ZNF233, GTF2A2, MYH11, ARPC3, MAPKAPK3, RBM19, SLC22A17, SLC39A1, REEP5, PSMA3, RPL28, NME6, ZNF420, NFKB1, SERPINH1, CHID1, IDH3G, PSMC4, ZNF222, CERS1, WARS2, NUDT15, ORC5, CASP8, BRIX1, TBCE, MTCH2, FNTA, SLC44A4, PLIN5, AKR1B1, BCAS2, GEMIN2, TUBGCP4, DGKQ, HMGB3, ZNF80, BACC1, DDX49, ZNF483, CASP7, CSRP1, HYAL4, ARSJ, WDCP, IFRD2, EXOSC1, COX8A, FXYD5, F2RL3, GNG11, ZNF684, MC1R, SF3A3, NGDN, COQ10B, KCTD6, ZMPSTE24, CDCA3, ZBED1, HDAC8, EMP3, ATPSCKMT, SPRING1, AATF, MRPS7, CASP6, PEX2, FTL, OVGP1, SCNM1, LRRC40, LSM1, PLCXD2, RAB9A, ARG2, MTHFS, UTP3, HMGN2, ALG5, IAPP, LGALS4, ZFYVE19, SF3B4, ZNF668, TPMT, RNASEH1, PRAME, RETSAT, LRR1, CHMP4A, RAB30, PRDM14, TAX1BP3, EIF1, ATP5MC1, TOX4, CDC42BPB, SPRYD7, VAX1, CIBAR1, NECAP1, CHORDC1, PSME2, ANXA5, EML2, LRRC57, RIT1, COPS8, DPF2, DDOST, NRBF2, EIF4E2, TOP3A, ALDH7A1, CTSA, NME7, TGDS, CINP, ITPA, EAPP, CCDC71, LYPLAL1, FAH, LRRC49, NDRG2, TECPR1, NOPCHAP1, MAN2B2, CHAC2, HLA-DQA1, SLC25A44, SUPT16H, PMPCA, SAMM50, STPG1, VSNL1, SPTSSA, DPYD, CRIPT, UFD1, EMC9, EDIL3, PLS3, FBXO3, COPG1, SSR3, RPA2, CCHCR1, HADHB, PAF1, MRPL2, NEDD8-MDP1, SHROOM4, DDTL, CMPK1, RCHY1, C9orf78, SF3A1, TMSB10, SPATA24, HLA-A, ZNF543, CLNS1A, IFITM2, TUBD1, ARL4A, OSGEP, WSCD1, PDCD11, MRFAP1L1, ZNF408, TMEM167A, HNRNPH2, MKRN2, MOCS1, ATP6V1H, GPN3, RNF41, ZC3H3, SERTAD3, DMKN, TMEM242, CDC123, RAD51B, RGPD6, PUS7, COMMD9, UBLCP1, CSNK2B, NUMB, TRAPPC6B, AFG1L, EIF3L, DHX8, CSDC2, ANXA3, RAET1G, CENPM, HSD17B11, MYG1, CHURC1-FNTB, TPM1, KATNA1, TM2D1, JKAMP, ABHD18, GEMIN7, NUDCD1, NDUFAF3, ANKRD1, TMEM87A, EIF3D, MAGOH, ASMTL, NPC2, C16orf89, CR1L, KBTBD3, PES1, TMED10, CDC6, SYNJ2BP-COX16, TMEM144, IRAK2, PXMP2, UTP6, PREB, APOBEC3B, HLA-DRB1, MINK1, DSTN, ERCC8, CTDSP2, BRMS1, SYDE2, FANCL, TIMM9, ZNF557, FAAP24, GSTT2B, GNRH1, ALG8, RCL1, ZBTB48, SH3BGRL3, TM6SF1, ZDHHC4, SMIM5, UTP11, PDHA1, C1orf74, TSGA10, FASTKD3, C2orf15, WRAP53, IFITM1, PRDX6, MRPL1, PMM1, ARF4, MTERF4, HDGFL2, NSUN6, AAAS, LURAP1, PSMD5, DDIAS
